Gene lists read by software from the paper's tables and supplementary files (Rummagene). Names were converted to human gene symbols, whatever the organism studied; row order is not kept.

Genes (38): FGF9, S100A8, SLPI, PNPLA1, CLEC4E, ITGA2, EFHC2, RBBP8, COL1A2, DNAH5, AKR1B10, ARHGEF38, IFNGR1, THY1, NQO1, MMP7, ARSF, KCNJ10, ECT2, KL, CYFIP2, TRPM6, TMEM45A, PPP1R9B, LYVE1, SLC30A8, CD163, OLFM4, ECSCR, COL6A3, RABGGTB, LCN2, TMEM207, CGA, EXOC6, PVALB, PLPPR1, SERPINA3
Column: pone.0104164.s006.docx-0-Gene_Symbol
Caption: genes still showed significant deregulation on the transcript level in the development of AKI (**Table S3**)  39 significantly differentially regulated mRNAs comparing AKI and PGF allografts after baseline adjustment. (DOCX)  Click here for additional data file

Genes (25): KCNJ10, TMEM207, ARHGEF38, EFHC2, PLPPR1, EXOC6, KL, LCN2, CYFIP2, RBBP8, COL6A3, MMP7, PNPLA1, THY1, ITGA2, SERPINA3, RABGGTB, TRPM6, ECSCR, TMEM45A, COL1A2, SLPI, IFNGR1, ECT2, OLFM4
Column: pone.0104164.s009.docx-0-Unnamed_1
Caption: miRNAs are highly correlated (R<−0.7 or >0.7) to 26 baseline adjusted differentially regulated mRNAs (**Table S6**)  Highly correlated genes (Spearman's rho >0.7 or <−0.7) to miR-182-5p, miR-132-3p, miR-212-3p and miR-149-3p out of the baseline adjusted differentially regulated gene list. (DOCX)  Click here for additional data file

Genes (226): CLCN5, DNAH5, SLC16A12, FOLR1, ALDH6A1, EFHC2, PLPPR1, TMEM106A, DUSP6, HSD11B2, IFNGR1, ITGB3, SLC6A16, GRAMD1B, ANXA9, OLFM4, PEBP1, TRPM6, MT1X, EXOC6, ACOX2, SLC12A1, SLPI, MIOX, NFKBIZ, OSMR, SLC60A1, FETUB, TNC, PLCZ1, TMED6, GP2, SCGB1D2, CYFIP2, H2AC17, AGXT2, G6PC1, SLC36A2, NDC80, AKR1B10, OR2T5, SLC34A1, HMMR, LEAP2, CYP4F2, LYVE1, SFXN2, FGB, ANXA3, CLDN1, GPNMB, MRO, MGAM, TNFRSF11B, RPL5, PM20D1, COL1A2, SOSTDC1, SLC30A8, DAO, ENPP6, SLC23A1, TPX2, ECSCR, SERPINA3, LGSN, PPP1R9B, HRG, UPB1, DDC, EGR1, THY1, PLGLB2, WFDC2, HADH, RALYL, SOCS3, ACSM2A, ECT2, OR2T10, NOP56, UMOD, DDX60L, NAMPT, NPR3, VCAN, ABAT, FMO1, ARHGEF38, TAF13, CYP17A1, VEPH1, TAF1D, CAPN3, FGF9, BMAL2, SLC12A6, TMEM45A, NQO2, ITGB6, PVALB, AGMAT, MYOZ2, PCDH15, NEFL, SLC6A19, FUT6, NQO1, GOLGA8A, ZNF385B, SDIM1, FNDC9, PLAAT5, IYD, OR2T34, NNMT, SHMT1, CTXN3, SLC10A5, FGA, FMO4, AFM, TSPAN7, XYLB, IKBIP, SLC7A13, DIO1, STC1, TMEM174, TCEA3, EGF, SLC34A2, TLR2, ELF5, GATM, HAS2, HAO2, COL6A3, PIPOX, FAM110C, NELL1, PLG, AQP9, RDH12, NMI, DPEP1, IFITM2, RBBP8, SPDYA, FABP3, KIAA1191, FAM151A, CD163, ECHS1, CLEC4E, LPL, ITGA2, TYROBP, OR2T11, SORD, XPNPEP2, MMP7, SPDYE5, TCF21, KCNJ10, PRLR, SERPINA6, BPHL, OR2T35, FXYD4, FBP1, ZNF69, S100A8, MCUB, F11, ADAMTS1, SERPINE2, ACSM5, DCXR, HSD17B14, ARSF, UGT2B11, RTL4, MCCD1, SAT2, PROM1, CRYL1, GSTA2, LXN, PEPD, SPAG5, LCN2, DEFB1, ARSL, ANLN, C1QTNF7, EPHX2, PXDNL, SLC16A7, HAVCR1, PTPRD, TRPM3, RNF152, CGA, SEMA6D, PTGER3, SLC23A3, CUBN, KHK, KNG1, NAT8, CASP5, RABGGTB, SELENBP1, PNPLA1, RBP4, MS4A14, ACSF2, PBLD, KL, CWH43, SUCLG1, TNFAIP6, PRUNE2, TMEM207, DGKB
Column: pone.0104164.s004.docx-0-Gene_Symbol
Caption: to <10%. In total, 245 differentially regulated genes were identified showing fold changes >1.5 (**Table S1**)  245 significantly differentially regulated mRNAs comparing post-TX AKI and protocol biopsies from allografts with primary graft function. (DOCX)  Click here for additional data file

Paper: PMC4122455
